Paper: PMC10568673
Source: Rummagene, which extracts columns of genes from supplementary tables. Genes are given as human symbols even where the study used another organism, and not in the table's order.

Column: JCMM-27-3026.nxml--Closeness; JCMM-27-3026.nxml--Radiality; JCMM-27-3026.nxml--EPC
Caption: as well as multiple immunocytes. For example, JUN was expressed in CD19+ B cells, BDCA**4**  The physicochemical properties of the reported hub proteinsJUNNPYSSTFLT4FGF13HBEGFNR0B2AREGNR1I2SEMA5B
Genes (10): AREG, FGF13, FLT4, HBEGF, JUN, MAP3K8, NR0B2, NR1I2, NR4A3, PGR

Column: JCMM-27-3026.nxml--BottleNeck
Caption: as well as multiple immunocytes. For example, JUN was expressed in CD19+ B cells, BDCA**4**  The physicochemical properties of the reported hub proteinsJUNNPYSSTFLT4FGF13HBEGFNR0B2AREGNR1I2SEMA5B
Genes (10): FGF13, FLT4, JUN, NPR1, NPY, NR1I2, PF4, PROCR, SEMA5B, SST

Column: JCMM-27-3026.nxml--MCC; JCMM-27-3026.nxml--Degree; JCMM-27-3026.nxml--Gene_Name; JCMM-27-3026.nxml--Name
Caption: as well as multiple immunocytes. For example, JUN was expressed in CD19+ B cells, BDCA**4**  The physicochemical properties of the reported hub proteinsJUNNPYSSTFLT4FGF13HBEGFNR0B2AREGNR1I2SEMA5B
Genes (10): AREG, FGF13, FLT4, HBEGF, JUN, NPY, NR0B2, NR1I2, SEMA5B, SST

Column: JCMM-27-3026.nxml--MNC
Caption: as well as multiple immunocytes. For example, JUN was expressed in CD19+ B cells, BDCA**4**  The physicochemical properties of the reported hub proteinsJUNNPYSSTFLT4FGF13HBEGFNR0B2AREGNR1I2SEMA5B
Genes (10): AKT3, FGF13, HBEGF, JUN, MAP3K8, NPY, NR0B2, NR1I2, NR4A3, SST
